Source: Rummagene, which extracts columns of genes from supplementary tables. Genes are given as human symbols even where the study used another organism, and not in the table's order.

Genes (22): ANAPC4, BTG4, CCNO, CDC20, DNAH11, FOXP3, KPNA7, LHCGR, NLRP2, NLRP5, PADI6, PANX1, PATL2, PLCZ1, REC114, TLE6, TRIP13, TUBB8, WEE2, ZP1, ZP2, ZP3
Column: fgene-13-865103.nxml--Gene
Caption: 2020b; Weijie Wang et al., 2021. Detailed information of each gene is shown in **Table 1**  Genes included in the target sequencing panel and their phenotypesTUBB8PATL2WEE2PADI6TLE6ZP1ZP2ZP3NLRP2NLRP5PANX1REC114PLCZ1CDC20ANAPC4TRIP13KPNA7BTG4LHCGRFOXP3DNAH11CCNO

Paper: PMC9127544
